Gene lists read by software from the paper's tables and supplementary files (Rummagene). Names were converted to human gene symbols, whatever the organism studied; row order is not kept.

Genes (10): ARID1A, ARID1B, CHD4, CREBBP, KMT2A, KMT2D, NRAS, PAX5, TRRAP, USP9X
Column: 10.1182-2022016241_bloodbld2022016241-suppl2.xlsx-Supplemental_Table_5-Unnamed_1; bloodBLD2022016241-suppl2.xlsx-Supplemental_Table_5-Unnamed_1
Caption: Supplement File 2

Paper: PMC9507012
